Paper: PMC7271966
Source: Rummagene, which extracts columns of genes from supplementary tables. Genes are given as human symbols even where the study used another organism, and not in the table's order.

Column: fgene-11-00403.nxml--GeneSymbol
Caption: (Figure 1A). After normalization and data analysis, compared with adjacent tissues, a total of 54**3**  Top 20 significantly down-regulated circRNAsSTARD9NDE1CMSS1EMC1ARMC2PLCL2KLHDC10AFMIDKLF11ATOX1MVB12BBUB1DNPH1PAFAH1B2USP25KCNK2UNC5DSUCLG2-AS1TCF12TUBGCP5
Genes (19): TUBGCP5, PLCL2, AFMID, KLF11, USP25, KCNK2, EMC1, CMSS1, BUB1, UNC5D, STARD9, TCF12, ATOX1, KLHDC10, MVB12B, PAFAH1B2, NDE1, ARMC2, DNPH1
